Source: Rummagene, which extracts columns of genes from supplementary tables. Genes are given as human symbols even where the study used another organism, and not in the table's order.

Genes (10): DDAH2, GPANK1, BAG6, MSH5, LY6G6C, C6orf47, WHR1, LY6G6F, MPIG6B, PRB3
Column: 41598_2025_28570_MOESM2_ESM.docx-0-Group

Paper: PMC12748790
